Paper: PMC12515125
Gene lists read by software from the paper's tables and supplementary files (Rummagene). Names were converted to human gene symbols, whatever the organism studied; row order is not kept.

Column: 11010_2025_Article_5336.nxml-Table_1-Transcripts
Genes (21): GAPDH, PIAS1, PIAS2, PIAS3, PIAS4, RANBP2, RNF4, SAE1, SENP1, SENP2, SENP3, SENP5, SENP6, SENP7, SUMO1, SUMO2, SUMO3, TOPORS, TRAF7, UBA1, UBE2I
